Source: Rummagene, which extracts columns of genes from supplementary tables. Genes are given as human symbols even where the study used another organism, and not in the table's order.

Genes (11): MMP12, CDH1, GAPDH, MMP9, MMP3, MMP11, MMP1, MMP13, MMP2, ACTA2, MCTP2
Column: 41598_2025_Article_2094.nxml-Table_1-Gene

Paper: PMC12117098
